Paper: PMC10720543
Source: Rummagene, which extracts columns of genes from supplementary tables. Genes are given as human symbols even where the study used another organism, and not in the table's order.

Column: JEM_20230930_TableS3.xlsx-Table_S3-Table_S3_related_to_Fig_3; JEM_20230930_TableS3.xlsx-Table_S3-Unnamed_7
Genes (37): CD4, KLRK1, IFNG, CTLA4, TCF7, RORC, MAF, ZNF683, CD8A, IL21, RGS1, GNLY, SELL, IL22, GZMA, RUNX3, NKG7, GZMB, CXCL13, PDCD1, KLF2, ITGA1, EOMES, S1PR1, BCL6, CD69, CXCR5, FOXP3, CCR7, CXCR6, CD28, TNF, PRDM1, PRF1, ICOS, TBX21, BATF
